Paper: PMC9966194
Source: Rummagene, which extracts columns of genes from supplementary tables. Genes are given as human symbols even where the study used another organism, and not in the table's order.

Column: ijms-24-04124.nxml--Gen_Symbol
Caption: then identified through the CytoNCA. The centrality analysis resulted in the hubs shown in **Table 2**  PPI network centrality rankingVEGFATHBS1ACTA1ADAMTS1SPON2ITGAMCEBPATGFB1RUNX1EGFR
Genes (10): ACTA1, ADAMTS1, CEBPA, EGFR, ITGAM, RUNX1, SPON2, TGFB1, THBS1, VEGFA
